Paper: PMC5702629
Gene lists read by software from the paper's tables and supplementary files (Rummagene). Names were converted to human gene symbols, whatever the organism studied; row order is not kept.

Column: fimmu-08-01634.nxml--Gene_symbol
Caption: on the top-ranked 15 up- and downregulated genes from dsRNA- and dsDNA-stimulated cells (Tables 1–**3**)  The top 15 upregulated and downregulated genes for dsDNA-stimulated versus control LV-1 cells at 48 h post stimulation as ranked by fold change and false discovery rate (FDR)-adjusted P values of ≤0.05LOC109323757ACOD1LOC109308541LOC109309480TRANK1LOC109324007RSAD2–LOC109309482LOC109321967CD83MOV10SELELOC109308809LOC109309602LOC109320408LOC109313754ACTC1BMP10CDH12ARHGAP25MGAT5BARG1LOC109319049MORC1LMOD1FAM198BLOC109315946WNT5BFOXO6
Genes (17): ACOD1 ACTC1 ARG1 ARHGAP25 BMP10 CD83 CDH12 FOXO6 GASK1B LMOD1 MGAT5B MORC1 MOV10 RSAD2 SELE TRANK1 WNT5B
